Paper: PMC5877768
Gene lists read by software from the paper's tables and supplementary files (Rummagene). Names were converted to human gene symbols, whatever the organism studied; row order is not kept.

Column: ijms-19-00907.nxml--Gene
Caption: inhibitors of amino acid transporters that are upregulated in breast cancer are shown in **Table 1**  Portfolio of amino acid transporters overexpressed in breast cancerASCT2ATB0,+LAT1xCTrBATLAT2ATA1
Genes (7): SLC6A14 SLC3A1 SLC38A1 SLC7A5 SLC7A8 SLC7A11 SLC1A5
